Source: Rummagene, which extracts columns of genes from supplementary tables. Genes are given as human symbols even where the study used another organism, and not in the table's order.

Genes (6): CCND3 MMP3 CCNE1 YAP1 RPL29 B2M
Column: 12943_2015_323_MOESM8_ESM.doc-0-Primers

Paper: PMC4342823
